Paper: PMC12514821
Source: Rummagene, which extracts columns of genes from supplementary tables. Genes are given as human symbols even where the study used another organism, and not in the table's order.

Column: 12951_2025_3720_MOESM3_ESM.csv--x; 12951_2025_3720_MOESM4_ESM.csv--Unnamed_0
Genes (530): CH25H PCDH12 TMEM88 PLD5 UHRF1 EHD3 NUP50 TMOD1 MRPS2 DTNA APCDD1L ZBTB16 OLFML2A ATP8B2 FBLN1 BSPRY DCBLD2 UBE2E2 FBXO17 ATP2B3 MYL9 TIMM29 JAM2 SLC5A1 GNG11 PKMYT1 EZH2 ITIH3 FUZ FAAH2 PDSS1 LAIR2 GOT1 IER5L LTBP1 CUL4A FBXL7 CALY PACRGL GLIS2 NREP GADD45B PDE2A MED18 SSBP2 PLPPR4 PTTG1IP TAMALIN PIP4P2 TUSC3 C11orf96 NUAK1 CTHRC1 COL4A5 SYPL2 PRKD1 EDA CDO1 ARHGEF17 ZNF423 RBMS1 TUBB6 ARMCX2 TMCC2 SALL2 GRTP1 SLC35A3 C1GALT1C1L PYGO1 ZNF334 NTMT1 PDZRN3 GRHL2 RRAGD RPS6KA1 FAM162B PLOD2 EFEMP1 SLC22A17 VAT1 ARRDC1 LRRN1 CHST14 EPAS1 LBP HSPB8 SYNGR1 PPP1R3C RBM24 EPHB3 GPX3 STUM TMEM100 SPARCL1 NHSL3 SRRT LAMA2 FEN1 SCUBE2 FAM53B CPT1C TCEAL7 TSPAN7 ZFPM2 CHSY3 LHFPL6 ADGRE5 TMEM178A IGFBP5 PRR5 PCDHB5 TERF2IP SLC45A4 TMEM102 ELAPOR2 PAK3 CHRDL1 SERINC1 CMKLR2 PTPRJ MAMLD1 PDGFD RANGAP1 FUT2 DAO BNIP3 SLC45A1 MYO5C ZBTB10 FMN2 CLMP DGKI BEX3 LARP6 TUBA1A PPP1R14A STK32A TRIM26 ABCA6 TF ALPK3 OLFML2B SLC1A7 FAM124B FMO2 TNN CDH19 PAXX SNCA GNAS BATF2 SCN4B PKIA COL4A2 CYS1 ACSM5 SH3GLB2 SCN9A FKBP10 PRIMA1 EDNRA PNPO FN1 BEX4 C8orf88 SERPINE2 AAMP NOVA1 NOX5 NFE2L3 FGD1 MFAP2 MAP6 TTYH2 TREML4 ZFP28 HGF RBPMS2 FSTL3 SACK1H CAPN15 HDGFL3 TDRP SLIT2 PTX3 MED12L LPL TEK CLGN ADGRB3 CNDP2 TSPO ARHGEF39 FARSA PSD4 TCEAL9 PDIK1L COLEC11 SMPD3 COX7A1 MFGE8 THSD7A MOCS1 PALM ZNF677 TRPC1 IGFBP7 LRRC32 E2F8 FIGN CNTNAP1 ITIH5 DZIP1 ATF7 LIMS2 DACT1 CMTM3 C1QTNF2 SMIM10 LRRC17 NAP1L3 JCAD CAV1 DNAAF9 MRPL4 MAPK4 GMPPA MAP7 IL1R1 CDH6 CNRIP1 TCF15 AKAP12 SERPINA5 TSPAN18 ZDHHC19 CD46 CPNE8 TCEAL4 LMNB2 CAND2 USF1 DNPEP PAMR1 PLEKHS1 GSPT2 PXDN C8orf48 ENPEP NPY1R JAM3 GGT5 ZNF660 USP51 CDIP1 EID1 TRIM6 SLC7A11 DOK6 MID2 RAI14 ST6GALNAC3 ZNF823 FKBP14 SGPP2 PDGFRB SRPX FAM171B BRI3BP STARD9 YJU2 ASF1B ADH1B SP6 SCRN1 TRPM4 KBTBD2 SEMA3E ARL4D FBXL2 FZD2 ESRRA CCDC152 UBE2Q2 TMEM47 S1PR1 LPAR2 CDH23 PDLIM4 MSRB3 EMCN AGTR1 SH3YL1 TRPC4 MMD SUGCT COL21A1 AVPR2 CNTN1 KCNK2 BCHE ZNF521 LHX6 PRTG NDOR1 SETBP1 TMEM204 LTBP3 SLC16A7 PARVA TMEM53 RAB9B JAZF1 TET1 BRINP1 CPE PABPC4L C7 WWTR1 CNGA3 SGCE APOD FHIP1A DAZAP1 CD36 COL1A2 PXDC1 CLDN9 GIPC1 DCN PNMA1 INCENP EGFLAM VASN CAVIN1 PLPP2 DLC1 ZBTB7B FAXC LGI4 KLHDC8B NACAD ARMH4 BICDL1 OSBPL9 CEP112 DPY19L2 ADCY5 ZNF34 LDB2 DDIAS DCLK1 ADARB1 NMNAT1 TCF7L1 PABPC5 ADAMTS1 CLIP3 PRICKLE1 NAV3 MAN1C1 COLEC12 STC1 MRGPRF EPDR1 FAM107A GPC3 ZDHHC15 RGS5 RTN4 CLIP4 HIF3A KCNJ8 RBP7 MGP DAB2IP FXYD6 AMPH NEFM ATP13A1 PDE8B E2F2 CSRP2 ANKRD22 CHN1 LOXL4 CCR3 ADAMTS3 TCF4 LMOD1 MYL3 DMD PFN2 SLC1A5 PRMT2 F13A1 ADAMTS10 SPARC GABARAPL2 ZNF354C NDN ARHGAP20 ATP1A2 C14orf132 HIGD1B ERG PDE9A LRCH2 ZNF331 ANKRD6 ARHGEF38 ZNF583 CDK14 COL4A1 FBLN5 RABL6 GHR MAGEE1 CHST1 FRMD6 DOCK3 STIL PDCD11 L3MBTL3 NNMT TAF6L MAP3K9 EML1 RNF217 MAP4K4 MAGI2 ECSCR NAP1L2 GSTK1 C1orf210 PALMD PRKG1 GSDME RDX STAP2 TRIM31 CHRNE TCEAL2 TMEM108 GSR APBB1 LBH CTF1 RERG SV2A KCNT2 VGLL3 TM4SF18 COL14A1 TMEM171 TMEM54 PCNX3 UBE2QL1 PRICKLE2 EPM2A SMARCD3 FABP4 LIX1L FERMT1 CYTL1 DEGS2 MAGEH1 GRB10 PLCL1 MPPED2 CEP78 NPTX1 CHAF1A GLE1 ACSS3 TACC1 AKT3 TOR2A KCNQ1 AEBP1 FERMT2 ABCA8 FZD7 AVPR1A CDC37 CORO2B IGSF11 PPP1R1A AASS ENOX1 TPST1 STON1 CALD1 MANEAL TPPP2 PDK4 AKTIP TJP3 DEXI TSPYL4 PLAT PNMA8B SORCS3 ACBD5 ST6GALNAC4 TAF5 TRABD ARMCX1 THSD7B FEZ1 SV2B MGAT5 RPS6KA4 GPRASP1 SIRT6 SH3BGRL AFAP1L1 FSTL1 STAC MIPEP MATN3 IRAG1 SPON1 GXYLT2 PLAGL1 INAFM2 PLPP7 LRP12 SHC4 ZNF667
